Paper: PMC11411824
Source: Rummagene, which extracts columns of genes from supplementary tables. Genes are given as human symbols even where the study used another organism, and not in the table's order.

Column: 13287_2024_Article_3905.nxml-Table_1-Gene_Ontology
Genes (22): CCR10 CCR7 CCR9 CHEK1 CHEK2 CXCR2 FGF2 ICAM1 IDO1 IL6 ITGA10 ITGA2 ITGA7 PTGS2 RAB27A RAB27B SDC4 SDCBP SMPD3 STC1 TNFAIP6 VCAM1
